Paper: PMC6906185
Source: Rummagene, which extracts columns of genes from supplementary tables. Genes are given as human symbols even where the study used another organism, and not in the table's order.

Column: 41380_2019_Article_518.nxml--GRB_target_genes
Caption: based on conserved synteny between human and mouse and overlapped these GRBs with the **1**  A table of loci from the PGC study [42] overlapping a genomic regulatory block, with target genes assigned to each locus by the GWAS study and by the GRB methodSMIM15SATB2LRRN3ADAMTS15,NTM,OPCML,SPATA19,IGSF9BKLHL34CCDC68SOX2BCL11ACNTN6SEMA3G,TNNC1,NT5DC2EFNB1,FAM155BSCARF1,RILP,TLCD2,SERPINF2,RTN4RL1,HIC1,MNTRORANFAM1ARHGAP15,ZEB2ZBTB18SATB1TOXFOXG1PPARGC1A,DHX15,SOD3PLXNA4,LRGUKASTN1,BRINP2,SEC16BPLXNA2BTG1PAH,ASCL1
Genes (16): BCL11A BTG1 CCDC68 CNTN6 FOXG1 KLHL34 LRRN3 NFAM1 PLXNA2 RORA SATB1 SATB2 SMIM15 SOX2 TOX ZBTB18

Column: 41380_2019_518_MOESM1_ESM.docx-0-Gene_name
Caption: Supplementary materials
Genes (18): ADAMTS15 ANKK1 BCL11A DRD2 FANCL IGSF9B JAM3 KYNU NCAM1 NTM OPCML PAPOLG QTMAN SNX19 SPATA19 TTC12 VRK2 ZEB2

Column: 41380_2019_518_MOESM3_ESM.docx-0-inGRBs
Caption: with regard to GRB overlap and GWAS-associated and GRB-associated target genes in Supplementary Table **S1**  Table S1
Genes (16): BCL11B BTG1 CYP26B1 FOXG1 GRIN2A LRRN3 MAN2A1 PLXNA2 PTN SATB1 SATB2 SREBF1 TLE1 TLE3 TOX ZBTB18

Column: 41380_2019_518_MOESM4_ESM.docx-0-GRBtargetGenes
Caption: not documented in even the most recent published data (Supplementary information and Supplementary Tables **S2**)  Table S2
Genes (38): ASCL1 BCL11A BCL11B BTG1 CCDC68 CNTN6 DPYD DRD2 EPHA7 FOXG1 GRIN2A HS3ST5 KLHL29 LAMA2 LETM2 LRRN3 NFAM1 NPAS3 NR5A2 OTOL1 PEX3 POU4F1 PRKCB PTN RBFOX1 RORA SATB1 SATB2 SLC45A1 SMIM15 SOX2 SOX5 SREBF1 TLE1 TLE3 TOX UNC5D ZBTB18

Column: 41380_2019_518_MOESM5_ESM.docx-0-GRBtargetGenes
Caption: 26, 67 in the same way as the PGC GWAS represented here (Supplementary Fig. **S3**)  Table S3
Genes (22): BCL11A CCDC68 CNTN6 EPHA7 FOXG1 KLHL29 LAMA2 LRRN3 NFAM1 NPAS3 NR5A2 PEX3 POU4F1 RORA SATB1 SATB2 SMIM15 SOX2 TLE1 TOX UNC5D ZBTB18
